Paper: PMC11592147
Source: Rummagene, which extracts columns of genes from supplementary tables. Genes are given as human symbols even where the study used another organism, and not in the table's order.

Column: biomimetics-09-00670.nxml-Table_4-Function; biomimetics-09-00670.nxml-Table_5-Function; biomimetics-09-00670.nxml-Table_6-Function; biomimetics-09-00670.nxml-Table_7-dim
Genes (8): ATP5PF F10 F2 F3 F5 F7 F8 F9
